Paper: PMC5149579
Gene lists read by software from the paper's tables and supplementary files (Rummagene). Names were converted to human gene symbols, whatever the organism studied; row order is not kept.

Column: cddiscovery201682.nxml--Loci
Caption: (http://pga.mgh.harvard.edu/primerbank/) and commercially synthesized (IDT, Coralville, IA, USA). Specific primer sequences are listed in **Table 1**  Primers used in qRT-PCROPA1MFN1MFN2DRP1FIS1MFFB2M
Genes (6): FIS1 OPA1 MFN1 B2M MFN2 MFF
